Paper: PMC13546168
Gene lists read by software from the paper's tables and supplementary files (Rummagene). Names were converted to human gene symbols, whatever the organism studied; row order is not kept.

Column: 11_2026_2304_MOESM2_ESM.pdf-13-Gene
Genes (39): ADCY3, AMT, ARPC2, C1orf141, C4A, CARD9, CCDC116, CD40, CENPO, CISD1, ERAP2, GMEB2, GSDMA, GSDMB, HLA-DOB, HLA-DQA2, HLA-DRB5, IL18R1, IL33R, IP6K2, LY75, MED24, ORMDL3, PGAP3, PMPCA, RAD50, RBM6, RGS14, RNASET2, RNF123, SKIC2, SLC22A5, SLC68A1, SPNS1, SULT1A1, THBS3, TMBIM1, TUFM, UBA7

Column: 11_2026_2304_MOESM2_ESM.pdf-14-Gene
Genes (22): ADCY3, CARD9, CENPO, CISD1, DNAJC27, ENTR1, ERAP2, GBA1, GSDMB, HLA-DRB5, IL18RAP, NPIPB7, ORMDL3, RBM6, RNASET2, SEC16A, SLC22A5, SULT1A2, SYNGR1, THBS3, TUFM, UBA7

Column: 11_2026_2304_MOESM2_ESM.pdf-15-SPNS1
Genes (23): ADCY7, B3GALT6, BRD7, CEP43, CXCR2, CYP21A2, ETS2, HFE, HLA-B, HLA-DRB1, IL12RB2, IPMK, LY75, OSER1, PARK7, PNKD, POU5F1, PPP5C, SGF29, STMN3, SULT1A1, TAP2, UBE2L3

Column: 11_2026_2304_MOESM2_ESM.pdf-16-Gene
Genes (25): ADO, ARPC2, ERAP2, GSDMA, HLA-DMA, HLA-DOB, HLA-DQA2, HLA-DQB2, HLA-DRB1, HLA-DRB5, INKA1, LITAF, MST1R, NDFIP1, PGAP3, RBM6, RGS14, RMI2, SGF29, SLC22A4, SLC26A6, STAT3, SULT1A1, SULT1A2, TMBIM1

Column: 11_2026_2304_MOESM2_ESM.pdf-17-AHSA2
Genes (14): AMT, C4A, CALML6, CARD6, CARD9, FADS1, GPSM1, IFNGR2, LY75, NOTCH4, PARK7, RPS6KB1, SNX17, UBE2L3

Column: 11_2026_2304_MOESM2_ESM.pdf-18-Gene
Genes (17): C4A, ENTR1, ERAP2, GSDMA, HLA-DRB1, HLA-DRB5, INPP5E, MST1, NKX2-3, P4HA2, PGAP3, RBM6, SLC22A5, SLC26A6, SMAD3, SULT1A1, TUFM

Column: 11_2026_2304_MOESM2_ESM.pdf-19-RMI2
Genes (20): ARPC2, ATG16L1, CEP43, CYP21A2, FLOT1, FNDC4, GPSM1, HLA-DMA, HLA-DOB, MED24, NPIPB7, NTN5, PDLIM4, PNKD, RGS14, RNASET2, RNF123, SLC2A4RG, SLC68A1, THBS3

Column: 11_2026_2304_MOESM2_ESM.pdf-20-LY75
Genes (14): AMT, ARFRP1, ATP6V1G2, B3GALT6, CCDC116, DAP, DLD, FDPS, LIX1, MST1R, NICN1, NOTCH4, TRIM31, ZGLP1

Column: 11_2026_2304_MOESM2_ESM.pdf-21-Gene
Genes (27): CARD9, CREM, DAP, DEMA1, DHX58, EIF3C, ERAP2, GNA12, HLA-DQA1, HLA-DQA2, HLA-DQB1, HLA-DQB2, HLA-DRB1, INPP5E, ORMDL3, OTUD3, PDGFB, PDLIM4, POU5F1, PTGER4, RMI2, SANBR, SLC60A2, SYNGR1, TAP2, TCF19, TMBIM1
